Paper: PMC7658326
Gene lists read by software from the paper's tables and supplementary files (Rummagene). Names were converted to human gene symbols, whatever the organism studied; row order is not kept.

Column: Table_3.DOCX-0-Human_Gene
Caption: cat #A46111 and 2.5 μL of RNase free water (Primers used are listed in **Supplementary Table S3**)  Primer sequences and annealing temperatures for select human genes  Click here for additional data file
Genes (9): CDH2 CDH1 KRT8 VIM NKX3-1 CD44 AR GAPDH TWIST1

Column: Table_7.XLSX-Unique_to_unaffected-Table_S7_List_of_all_differentially_expressed_genes_DEGs_between_AUB-PrC_cells_and_their_tissue_counterparts_that_are_unique_to_unaffected_samples_543
Caption: expressed in the Unaffected samples (543) vs. the tumor samples (1410) (Figure 4E and **Supplementary Table S7**)  List of all differentially expressed genes (DEGs) between AUB-PrC cells and their tissue counterparts that are unique to unaffected samples (543), unique to tumor samples (1410), and common between the two (2840)  Click here for additional data file
Genes (420): UGCG CERKL EPHA2 STIL HECW2 RAB27A TNFRSF12A ACRBP DDHD1 SCLY BDKRB1 LRATD1 S100A9 FMO1 ALOX5AP TMEM98 CCDC78 CYP51A1 COL12A1 IGIP CD80 EFCAB12 TPH1 PBX3 CORIN GPAT2 LSR FLNA MYRIP SEMA3G TMEM121B GIPC1 CRIP1 PPM1M ARPC1A FUT7 AK5 ALDH3B2 LRIT3 TMIGD2 MAP2K6 NPR3 FZD2 SEMA6D SEMA5B TNFRSF9 LRRC43 RAB42 MAB21L1 GPR15LG OVOL1 MSS51 KTN1 GAREM1 COMP ELFN1 CDKN2B ARHGAP45 ATP1B3 STEAP2 TTLL6 CTSE PPP1R3G AKR1C3 FHOD3 DENND2C DENND3 TNFRSF13C KCNK7 PSEN2 SLITRK2 LPXN LDLRAD2 CKS1B SNX22 CAPN12 EID2B NYAP1 CHAC1 TSPAN2 GSTA4 SORD COL22A1 ID1 TMX1 GALNT8 CCR10 SLC6A9 PMAIP1 SVEP1 BID ANXA10 ZNF33B P3H2 TEAD4 PCSK5 DHRS9 CARNS1 GADD45A KRT75 NEK10 DLX2 THBS2 SH3GL3 HS3ST3B1 GLTP C19orf44 PIWIL2 P2RX5 PPP2R2B ZFP92 CLDND2 GRAMD1B HSD17B13 CCDC180 UBE2C IMPA2 CST6 DLK1 SFRP1 LDAF1 PHACTR3 CLIP3 NPTX1 MPHOSPH6 DNAJB1 TREM2 TXK ELMOD1 CCL8 ZNF469 MSX2 SPRN CCDC34 TRIM46 ZNF365 PCDHB5 DEPDC1 PCSK7 ACP5 NR1H3 NRARP THSD7B CGREF1 TMEM52 GUCY2D CUL3 NTSR1 VCAN STX2 CMAS DDX60 NFE2L2 MTMR10 TFCP2L1 FGB NEURL1B CHAF1B CACNG4 FYB2 FADS6 ODAD3 HHIPL1 CD320 PLCD4 SLC7A6 ERMN BBOX1 CCDC102A ZNF83 IQSEC3 PIP4K2A COL10A1 TLDC2 ADGRB3 VWA1 HOMER1 SLC38A1 ADAM12 ITGA4 MXD1 COL23A1 LRRC7 NWD1 KCNK1 TST EFNA3 TMEM229B PDCD1LG2 ELOVL4 ADAMTS6 TFEB SLC9A2 F12 PLAC8 HCCS SYT1 CCDC200 FABP5 HECW1 SYNPO2L MYADM ISL1 PIP5KL1 KLF10 RASL11B RHCG GALR1 SPOCK2 FOSL1 PIANP LINGO3 GABRR2 RASD2 KRT81 CPNE4 ABI3BP RAB3B THBS4 SIX1 WSCD1 PKP3 NUDT16 GPR18 ZNF853 ADH7 CTBS HSD11B2 ISYNA1 SPDL1 GCNA IL27RA B3GNT5 NAV2 GLIPR1 PRKCQ TRIM22 CATSPER2 ZNF320 GPLD1 TUFT1 ABCA4 RDH5 ZNF471 TDRD6 EYA4 TM7SF2 PRXL2A CSMD2 SOX4 ANKRD33B TMEM45A SNX7 CTNNBIP1 REPS2 NTM TBX19 BBLN RTL5 CXCL8 ADM TMEM255B PNLIPRP3 ZFHX4 REEP6 DOCK4 SLC7A2 KANK4 CCN6 LPIN2 OIP5 CRMP1 SCGB1A1 FMNL3 CLEC5A TSPO RBP5 KNDC1 MAPK12 EGLN3 ABCA13 ZFPM2 CYP2A6 SCG2 GPR174 ZNF836 MTMR4 NLRP1 BTBD19 GNB4 WDR35 HTRA4 FLRT2 SLC16A6 MAP1A CRTAC1 MPST KLRG1 FCRL3 B3GAT2 BACH2 TREML2 FST GPR173 CX3CR1 VTA1 AKAP12 ANO2 FADS1 NRIP2 FAP NUDT10 MAP4K2 MPDZ TSNAXIP1 CRACD MATR3 POC1A ZNF608 PEAR1 ULBP3 ZDHHC2 KRT6C HS3ST2 TPMT TRIM3 MARCHF1 CLUL1 HSPA12A SLBP DCDC2 SCN8A CACNA1I KCNIP2 VAV3 CSPG4 SECTM1 VSTM2L RORB TIGD7 CCNE2 ARSB FN1 HELB PKHD1 HRH2 BDKRB2 BTN2A1 CEBPG RET POU2F2 CNFN SEMA4B DNAH9 LHFPL6 FOXL1 VPREB3 ROR1 BFSP1 FBXO27 CHL1 KLHDC8B AHR TSPAN11 SERPINB8 TSPAN4 HS3ST1 STARD13 RASSF10 MSI1 KLF5 ZDHHC3 S100A7 SLC22A3 CREB5 DPYS EZR ESR1 C3orf80 FZD9 AOC1 CNTNAP1 LRP2BP F5 SERPINB4 CPM LRRC71 PHOSPHO1 ICAM1 DPYSL2 QSOX1 SYNE3 IGDCC4 IRAG2 ATP8B2 TIGD1 SLC44A1 MCOLN2 ARL4D RNF149 RIPK3 SH3GL2 PRELID3B TMEM163 SH2B3 NRBF2 MMP16 ST3GAL2 SLC25A35 SCN1B DAB2 SCAND3 TRAT1 MMP25 SOWAHD GLI1 SLC50A1 CAND2 ZNF382 ADARB2

Column: Table_7.XLSX-Unique_to_tumor-Table_S7_List_of_all_differentially_expressed_genes_DEGs_between_AUB-PrC_cells_and_their_tissue_counterparts_that_are_unique_to_tumor_samples_1410
Genes (1131): HSD17B3 KIF19 KPNA6 CADPS2 TMCO4 SKIL ABHD12B CSNK2A1 MBLAC1 GALNT3 PPOX MPPED2 TUBG1 ENPP4 TMEM71 SEMA4G CMTM4 CLU OLFML2A LPAR3 TNFAIP1 UNC5B PLCD1 RHBDL3 LRRC27 LGI3 CCND1 TYMS USF1 NXN NEIL1 RNF186 ADAM10 PDZRN3 TMEM150C CYB561D2 RNASEH2A PLEKHB2 CYSLTR2 GBP2 SPHK1 COL26A1 MAST4 IQGAP3 NDN TMEM79 LCOR SLC16A11 ATAD5 FGF17 PROSER2 NRN1 TYMP MUC1 TPGS1 EEF2 PALS2 SGO1 KRT8 MYLIP TMEM240 COX6A2 DOCK7 ANKDD1B PKP2 CITED1 LIN7B TWNK TULP1 C19orf38 CARD9 FIBIN MCM2 GID8 SKAP2 ITGB6 E2F1 EDEM1 CNTNAP4 ARID5A TCEAL1 MAGEE1 SLC26A4 TMBIM4 NUCLEOLIN ZFP36 NSG1 MYBPC2 LMOD2 ZNF582 RAB3D MYEF2 CXCL14 DACH1 NECAB3 MRAP2 ZNF763 CXCL2 GPR39 CCDC107 TRAK1 GPD1 RAPSN SPEF2 KIF3C ZNF844 OSGEP CAPZA1 CHD5 PTAFR ASGR2 OBSL1 RAP1GDS1 CCDC170 C12orf75 COQ10A SOX8 FUT1 ZNF32 MUC16 CLCNKB ZNF467 SNTA1 ARHGAP44 ARNT2 DDIAS CDH17 TMEM63B FOXO4 ZDHHC15 LMOD3 SELENBP1 DLGAP3 C1orf74 AMOT BMP5 RTP4 PPP2R2C DOCK9 DEPP1 CRACR2B S1PR2 CYP4F12 STEAP4 PCDHB14 PLIN2 ZNF770 AVIL CACNG6 SYTL4 VASH2 MAPK10 NUF2 EIF4B P2RX4 MAL2 SPMIP6 CYP4X1 PLA2G4D IQGAP1 PRSS35 FAM171A2 SHC1 GRIN1 SERINC2 FIRRM CFB ADPRH TMEM205 S100P RTN4RL1 ERFE ALKAL1 ANK1 SHFL DIRAS3 FERMT1 ZSCAN26 PTGFRN MYORG SPRED2 C2CD4B INSC EPHB2 MCF2L OR51E1 MAN2A1 EMILIN2 FILIP1 PALB2 EPRS1 CDCP1 ATG16L2 HAP1 MTURN MAFF L3MBTL4 DTHD1 P2RY2 AMOTL1 RARRES1 ADAMTS12 RPS6KA6 KIF2C ANKRD53 NPTX2 IL18R1 TCEAL7 ACAT2 CTSH PSKH1 TICRR HMGCS1 PODXL2 COG5 USP2 WFDC2 CCL17 GAS7 CCDC81 SELENOP ALOX15B SDSL TRIM59 STC1 PCED1A BLOC1S2 FDPS SLC39A8 MISO1 TP63 TINAGL1 CWH43 MCOLN3 GSR EGFR GPR84 PJA1 CDK5RAP3 SMG8 NOD2 DUSP23 MYH10 TMEM236 TRAM1 C4BPA VKORC1 PNRC1 ACLY ZMYND15 TRHDE PTGS2 DOCK5 WDR76 TMEM200C PLCB4 ASGR1 NEK3 TANC2 SAMD5 WDFY1 FOS SLC35F2 MAP3K8 FAM228B HNMT HAMP SMCO3 CAP2 KITLG YJEFN3 ZNF281 LRATD2 IL7 NEURL3 MCC XK CBX5 LMBR1L TP53INP2 ADH1C CD1A LYRM9 SCNN1D COPB2 HOXA9 RIMS1 SLC19A2 VPS28 OSR2 NME4 TCEA3 SEPTIN8 EVX2 EFL1 PCDHB16 CIRBP LASP1 PKHD1L1 CAPN8 GALNT1 CACNA1B ARL14 RASD1 C5AR2 SSTR1 IKBIP GPR35 C8G PRKCI CKAP5 DNASE1L3 FOCAD SGF29 LRRC26 HMGN5 TMC5 XRCC2 CDK16 MYL2 TMEM87B PALLD ADRB3 HPS6 AARD SLC25A27 LIN37 PIP5K1B BABAM1 CERS4 TAFA2 COPG2 CDH7 ARHGEF38 EIF2AK4 PTPRQ ACBD7 FMO5 ANKDD1A NOS1 TTLL7 SLC16A9 ATP11B SLC25A25 PNMA2 ATP6V1A RAB11FIP1 FAM91A1 EVA1C RASGEF1B ERP27 NANP H2BC21 LOX CTNNA1 LUC7L DDX43 R3HCC1 ABCD3 ATRN NKAPL EBP NRG1 NR4A2 CRACR2A PCDHB9 C1orf115 ARSG LAMP2 AOPEP MYO16 NUDT15 TBC1D16 MCM3 HEPHL1 PIGF RRP8 TMEM107 SLC4A4 FOLR3 UXS1 IQCN LRRN1 CASP9 FRMD6 CRYM AMPD2 PCGF5 BZW2 CPPED1 PIGR MAMDC4 ERO1A POLR2B H2BC18 STK35 KCTD8 DYRK4 MTERF2 RBP3 IL6ST FRK SETMAR NACC1 CSNK1G1 TBL1XR1 MAP3K9 JUN LSS RNF130 FTCD RNASET2 ZNF280D ACOT2 MXI1 ZBTB33 GOLGA8A PLEKHS1 IFI30 INSRR RGL4 ODAD4 NRG4 MIPEP TFRC AACS NMU PPP1R27 TMPRSS2 TTPAL POF1B IGFLR1 UNG TNFRSF10B SPTLC2 P3H3 SACK1F GINS3 CYB561D1 MIIP ZCWPW2 MYO10 OXER1 TNFSF15 OPRD1 IARS1 ADGRE5 C8orf88 DLG1 IFIT1 SPOP SPATA13 GNPNAT1 MB ADGRE2 MARS2 XPOT SLC39A9 NIN HHIPL2 LPCAT2 TRIM45 G6PD CYP4F2 MYL5 ZNF714 SLC2A9 LEO1 MSRB1 APOLD1 LAMA1 MEX3C KRT15 ADAM9 CSE1L PAPSS1 RCOR3 ARHGAP35 AFAP1L2 COL21A1 DUSP5 FBF1 MBOAT2 IGSF11 TMSB4Y SMIM31 MYZAP LYPD6B PSG5 CMIP TM6SF2 TGM7 GALE PIP4K2C CAPRIN1 PLA2G7 RSPH9 ADD2 BCL3 SOCS3 ASPSCR1 ENHO FGF1 MDH1B PNMT NDST1 MTARC1 TNFRSF10A CIP2A USP9X SMTNL1 AXIN2 GRB10 HAUS6 PAQR7 POP1 RAP1GAP ACCS NEURL1 SLC12A6 KDM5B CHST2 ALPK2 AAGAB IZUMO4 LMO4 OPN3 CNOT11 CDK15 PC ZNF367 TBC1D8B EMB PTPN14 SRPK2 SLC7A1 TLE2 FOXD1 GUCY1A1 FCGRT HEXD DUSP3 CAMSAP2 CEP112 ZNF536 NRXN3 SEC31B IL33R VAT1 FAM193B NOA1 TARS1 CENPI ANKRD35 SOX7 KCNC2 TENT5C SMIM10L2B CCT5 IFI44 GALNT2 SLMAP BRI3BP AJM1 CNOT1 SLC25A4 LAMA3 SDK1 KCTD11 XPR1 AHNAK2 CLIP4 NQO2 SLC35D1 UBE3C GYG1 ARHGAP42 DYNC1H1 INSR MYL4 TXNIP TAF11 VDR GPR155 CIB2 EVA1A SDK2 SLC38A3 AP3B1 MMP14 ADTRP GNRH1 ELFN2 PGF FAM221A ZDHHC11B AMDHD2 HYI CACNA1A ANXA3 DST CEMIP2 GPM6B BMP3 UNC119B ART5 RNF122 FKTN VSIG1 TPK1 ITCH SLC9A7 ATP6V1B1 ATP10D TMEM121 PRDM1 POMC MME MYOF NRP1 GABRA5 NOLC1 ZBTB49 GADD45B FANCA MCRIP2 MAP2 RNPEP MCF2 YWHAG AMH SLC8A3 KREMEN1 MAFB PHETA2 MICAL2 PHYKPL PRKX CCND2 ARHGAP29 TGFBI RBP4 YOD1 RB1 KHNYN CEBPD PARP10 NIPA1 SLC3A2 NPC1 TIMELESS ASIP MTFR1L TMEM217 INPP5J SLC26A11 NUDT5 MTBP PTK2 SMPD1 DCC KCNH8 CAMSAP1 CCDC18 DSE EVA1B ALKBH7 MYL6 AP1M2 SLC9A1 UHMK1 HUNK ROM1 RGL3 WDR17 MIS18A TCAF1 CARMIL3 NAA10 RETSAT BICD1 THSD1 MEFV NOX4 NPPC PRICKLE2 ZRSR2 RASAL2 ZNF266 TMEM86B CCDC181 MGAT4B OGFRL1 MET LFNG RMI2 MCRIP1 YJU2B SPART GP2 NOP9 GALNT5 CCNJL EID3 GLYATL2 FAM110B PRKDC SPA17 NCAM2 WDR45 PLEKHB1 SLC60A1 CLPB ARHGEF33 SMIM24 DLG2 DSTN RALBP1 MARCHF2 MYO1E EDN2 PLS3 RNASEH2C TMEM139 PRR15 CCL28 SPACA6 INO80E FEN1 ANKFN1 BDH2 VEGFB ARFGEF1 TUBA4A FAM229B CHSY3 LAMB3 RAB40A VSTM2A LAMC1 GPR180 BLTP2 ZNF624 CABLES1 EHD3 DPP7 BCAM MICU3 PLIN5 ELF4 LPCAT4 SLC9D1 MCTP1 ADAM11 DNAJC15 GLCE DUS3L STRIT1 ATP13A3 WSB1 SPEG NRAP VAMP5 LASP1NB FJX1 AGAP1 DBF4 EIF3A PCDHB10 PRICKLE1 INAFM1 MERTK NCOA1 NGFR UBA7 SYT9 BUB3 MTFR2 MICALL1 CAMK1D P2RY14 MBP HPD KCNS3 NFIL3 ATP2A1 CLEC7A QSER1 RASSF9 MYBPH IHO1 MMS22L ZNF10 MPZL2 CLIC3 KCNJ5 INHBB DRC11 NRIP1 FAM178B BCR HELLS SGK1 MFHAS1 ABRACL EGFLAM CLK1 NF2 RFX7 CDK11A ANKRD37 GAB2 ZBED2 MRPL54 ZDHHC9 APOB UCK2 COL9A3 FAT2 USP51 ARHGEF12 FOXF2 HOMER3 GUCY1B1 ALDH8A1 C17orf67 INSYN2A NDRG4 NCAPD2 ATF3 RGP1 CDCA7L ZNF577 CNOT6 RBM15B NDC1 ETV4 TSPAN14 UBA6 SIAE MYO7A RORA PSD3 DCAF7 TNKS2 ILKAP C3orf52 LUZP1 APLP2 ART3 SH3BP4 PAICS ENPP3 ZNF208 ZBTB48 TP53AIP1 MAPK13 SLC23A1 CLDN3 KCNK15 RNF180 ATP6V1C2 EPHA10 TLCD4 ZNF394 PHF6 NRL ID2 UBE2H TAOK1 IRF1 NLN TENM4 ZNF34 NME3 WASHC1 ELAVL3 ACER2 DBNDD2 PLCXD2 HSPA4 TCEAL4 NMI ARG2 PDLIM2 AP1S2 TP53I13 NDRG2 SHMT2 IL17D RND1 FXYD1 DGKI MRO TCP11L1 NR3C2 DGKA GSTM4 C1orf116 OXCT2 TRMT1 TM7SF3 MYO5B PDE4B PTPN13 DDO MPC1 APOBEC3C FASN TBC1D14 RADX FAT1 AJAP1 CSF1 FMO2 UBASH3B CRKL NOS2 LTA4H CCS CCDC159 SH3BGR TSC22D1 IFFO2 RNF115 MOB2 MYBPC3 GINS4 SMPDL3A USE1 GEM SYP ANGPT2 SLC71A2 PREP KRT18 SERP2 LMNB2 COLQ PURG JMJD6 SGK3 IARS2 ZMYND12 OTX1 REG4 RRAGD LYRM1 HPS3 AFF2 WNT16 ANXA8L1 LRRC4C RAD54L PTGFR CLNK ZNF25 CENPT KPNB1 AMT MMP3 CREM PLD1 CCNA2 RNF227 FTCDNL1 CSF3 CLEC3A RAB11FIP4 RUMY2 CNKSR3 PTBP2 CERS3 ZNF692 TDRD9 CTR9 GATA5 GFI1 CNTNAP3 SPRING1 CORO2B CD300LB TBX4 TNFRSF10D CDCA8 EHD4 BAIAP2L2 BRINP1 TRIM25 MED1 KPNA2 TMBIM6 ZNF771 NF1 WDR97 KRT17 RXRA CSNK2A2 CIMAP1B MTHFD1 CST3 ASAP2 WASF2 GOLGA8B TIAM1 PLAUR PLEKHG1 MRC2 LONRF1 IDNK OSBPL3 FGD6 SYTL3 FAM221B DPH7 FAM3D PPFIBP1 TWIST1 LCN6 H2AJ ARHGEF28 JPT2 ENKD1 SLC41A2 NEBL TIA1 UGT1A1 CPS1 NDUFA11 PADI2 HOXD13 CHADL TMOD2 AAMDC KIAA0930 PPP1R3B SACK1G FRMD1 INPP4B CDK6 OSM SPATS2 CNST MINDY4 SSH1 SLC22A15 ZWILCH DDX21 FRRS1 KLF7 DIAPH1 CSAD IRF6 SP5 PRR22 EIF4E3 IRS1 ANKS3 CCDC15 SHISA6 LYPD6 CD55 PDZK1IP1 BHLHE41 NFYA ARAP2 WDR26 RIIAD1 ARHGAP28 AARSD1 C10orf67 PCDHB12 MAGEH1 ALDH7A1 SMPX PTPRM CDKN2C KSR1 FADD RFNG LUC7L3 SNAI1 SLFN12L SLC4A8 USP34 EXOG FRYL C1QTNF3 CSRNP1 ENOX1 RGCC MAP4 CEP192 KMT5A PFKFB2 PACRG PAXX C12orf57 FOSB PSMB10 IRF9 FAM124B TFPI2 ADCYAP1 POMGNT2 FREM2 TMEM108 CCL13 FN3K CREB3L1 GCC1 NIBAN1 KLRC1 IL10 CYP4F22 G3BP1 ASCC3 CNR1 STK39 ADRB2 CXXC4 UBE2E3 UBE2T STING1 BTC RXRG SH3BGRL2 ELOVL7 DUSP1 SHC2 SLCO4A1

Column: fcell-08-571677.nxml--DEGs_gene_symbols
Caption: found to be dysregulated in AUB-PrC cells vs. tissues in unaffected and tumor samples (**Table 1**)  List of DEGs genes commonly representing prostate lineage markers and other markers related to prostate diseases along with their expression levels in AUB-PrC cells relative to their corresponding tissue counterparts in unaffected and tumor samplesKRT5KRT14TP63NKX3.1KRT8KRT13KRT18KRT19CDH1CDH2ARVIMCD44FOXA1TWIST1IL6TMPRSS2ERGFGF10FGFR1FGF2EGFREGFNTF3
Genes (24): CDH2 CDH1 AR KRT14 CD44 NTF3 IL6 TMPRSS2 TWIST1 KRT8 KRT19 FGF2 FGFR1 TP63 FGF10 EGF EGFR KRT5 KRT13 NKX3-1 KRT18 ERG VIM FOXA1
